Paper: PMC6974953
Source: Rummagene, which extracts columns of genes from supplementary tables. Genes are given as human symbols even where the study used another organism, and not in the table's order.

Column: ADVS-7-1902295-s005.xls-cluster1-Row_names
Caption: Supporting Information  Click here for additional data file
Genes (74): ADAM22, AMIGO2, ANGPTL7, BMP8B, C1QTNF3, C1QTNF7, CA9, CAPN6, CDH23, CH25H, CHAC1, CHAD, CLEC3A, COL9A1, CST7, CTSH, CTSW, DERL3, DIPK1C, EEF1A2, EPHA2, ERVMER34-1, EVI2A, F13A1, FGF13, FGFBP2, FGFR2, FGFR3, FPR1, GALNT3, GDF15, GJB2, IBSP, IHH, ILDR2, ITGB4, ITPKA, JPH3, KLF2, KLK4, L1CAM, LAMP3, LEF1, LGR6, LTK, MATN3, MATN4, MEGF10, NDRG2, NRN1, NTRK2, PTPRN, RAB11FIP4, RANBP3L, RASSF7, RGS16, ROR2, RUNX3, S100A1, SEMA3A, SHC4, SHISA2, SLC13A5, SLC38A3, SLC40A1, SNORC, SP7, ST3GAL5, ST6GAL2, TACSTD2, TMEM169, TNFSF11, WNT11, ZBTB7C

Column: ADVS-7-1902295-s005.xls-cluster2-Row_names
Caption: Supporting Information  Click here for additional data file
Genes (60): ABI3BP, ACE, ACVRL1, ADAM33, ADAMTS14, ADAMTSL1, ADAMTSL4, AOX1, APOL3, C1R, CCBE1, CCN5, CD248, CELF2, CHI3L1, CILP, CNTNAP1, CRABP2, CXCL12, DDX3Y, DEPP1, DKK1, DPP4, EFEMP1, F2RL2, F3, FBLN2, GALNT15, GFRA1, GGT5, GLIPR1, HSPB6, IGFBP6, LAMA3, LRRC32, LRRN4CL, MASP1, MEDAG, MFAP5, MOXD1, NFATC2, OLFML1, PCSK1, PI16, PKDCC, PPL, PRRG4, PRSS12, RASSF2, RPS4Y1, SCARA5, SCUBE3, SHISAL1, SUSD2, TFPI2, TGFBR3, TGM2, TNXB, TXNIP, XIRP1

Column: ADVS-7-1902295-s005.xls-cluster3-Row_names
Caption: Supporting Information  Click here for additional data file
Genes (97): ACKR4, ADAMTS8, ADH1B, AIF1L, AJAP1, AKR1B10, ARRB1, BCAM, BMPER, C3, CCIN, CCKAR, CD34, CD36, CDA, CDH20, CFD, CIDEC, CLCA2, CLDN11, CLEC3B, CNTNAP2, COL22A1, COL6A6, CPA4, CYP19A1, DAB1, EGFLAM, EIF1AY, ESM1, F10, F2RL1, FAM107A, FCRLA, FGL2, FOLR3, FRMPD3, GABBR2, GATA2, GDF5, GDF6, GPBAR1, GPR150, GREB1L, GSE1, HEYL, HGF, HSD11B1, IL13RA2, INSYN2A, IRAG1, KCNK15, KDM5D, LMO1, MBP, MEOX1, MEST, MMP12, MRAP2, MYPN, NLGN1, NLGN4Y, NPR1, NPTX1, NTNG1, OSR1, PDE1A, PEAR1, PHEX, PI15, PITX3, PKNOX2, PLPPR4, PSG4, PSG5, PTGIR, PTPRQ, RHBDL3, RIPK4, RRAD, S1PR5, SECTM1, SELPLG, SLC1A7, SLC6A15, SLC6A17, STEAP4, TINAGL1, TMEM130, TRH, UBL4B, USP9Y, UTY, WNT16, WNT2, XPNPEP2, ZFY

Column: ADVS-7-1902295-s005.xls-cluster4-Row_names
Caption: Supporting Information  Click here for additional data file
Genes (17): APOD, COL10A1, COL11A1, COL11A2, COL2A1, COL7A1, COL9A2, COL9A3, CXCL14, DPT, FIBIN, MDFI, MMP13, PTH1R, SLC29A1, SPP1, TRIB3

Column: ADVS-7-1902295-s005.xls-cluster5-Row_names
Caption: Supporting Information  Click here for additional data file
Genes (113): ABCG1, ADAMTS16, ADAMTS18, ARK2C, B3GNT7, BARX1, BMP3, BMP8A, C3AR1, CACNA1H, CACNG4, CADM3, CCM2L, CCNJL, CDH19, CNMD, CNTN1, COL26A1, CPNE9, CRACD, CRHR1, CRTAC1, CXCL13, DIO2, DMP1, DRD4, EFHD1, EPYC, EXTL1, F2RL3, FFAR4, FGF21, FGFR4, FOXA2, FOXQ1, FXYD6, GFRA2, GJA5, GPA33, GPR183, GRAMD2A, GRIK4, IFITM5, IRF6, ITIH6, JAG2, JPH1, KCNA6, KCNK5, KCNS1, KIF26A, KLHDC7B, KLRC2, KRT81, LAD1, LCNL1, LHX8, LPAR4, LPL, LRRN1, LRRN2, MAP2K6, MCOLN2, MIA, MT3, MYL3, NELL2, NETO1, NKD1, NOS2, NOTUM, NPNT, NRK, NTSR1, PANX3, PCDH19, PHOSPHO1, PLCH1, PMP2, PRKG2, PRSS50, PRXL2A, PTPRZ1, R3HDML, RARB, REEP1, SCIN, SCN3B, SCUBE1, SDK2, SFRP5, SLC24A2, SLC27A2, SLC35D3, SLC8A3, SLITRK6, SLN, SMIM5, SMOC2, SOX5, STK32A, TGFA, TMEM200C, TMEM63C, TMIE, TREM1, TSLP, TSPAN13, UBE2QL1, UNC5C, WIF1, WNT4, ZNF385B
